Paper: PMC1764718
Source: Rummagene, which extracts columns of genes from supplementary tables. Genes are given as human symbols even where the study used another organism, and not in the table's order.

Column: pone.0000156.nxml--Gene
Caption: nestin, NF-L, NF-M, NF-H, GFAP, MBP, VEGF, and GAPDH (all human) are listed in **Table 1**  Sequence of PCR primersNestinNF-LNF-MNF-HMBPGFAPVEGFGAPDH
Genes (7): GAPDH, GFAP, MBP, NEFH, NEFL, NEFM, VEGFA
